Paper: PMC8906509
Source: Rummagene, which extracts columns of genes from supplementary tables. Genes are given as human symbols even where the study used another organism, and not in the table's order.

Column: Table4.xlsx-2139_clinically_variants-gene
Caption: Click here for additional data file
Genes (861): A2M, ABCA1, ABCB1, ABCB4, ABCB5, ABCC1, ABCC10, ABCC2, ABCC3, ABCC4, ABCC5, ABCC6, ABCC9, ABCG1, ABCG2, ABCG8, ABO, ACE, ACHE, ACSS2, ACTG1, ACY3, ACYP2, ADAMTS1, ADCY1, ADCY2, ADCY9, ADD1, ADGRL3, ADGRV1, ADH1A, ADH1B, ADH1C, ADH7, ADIPOQ, ADM, ADO, ADORA1, ADORA2A, ADRA1A, ADRA2A, ADRA2C, ADRB1, ADRB2, ADRB3, AGBL4, AGT, AGTR1, AHR, AKR1C3, AKT1, ALDH1A2, ALDH1L1, ALDH2, ALDH3A1, ALDH5A1, ALG10, ALOX12, ALOX5, AMPD1, ANKFN1, ANKK1, ANKS1B, ANO2, AOX1, APOA1, APOA5, APOB, APOC3, APOE, AQP1, AQP2, AREG, ARG1, ARHGAP12, ARID5B, ARMS2, ARRB2, ARSA, ASIC2, ASPH, ATF2, ATG16L1, ATG5, ATIC, ATM, ATP10A, ATP2B1, ATP7B, AXIN2, B4GALT2, BACH1, BCHE, BCL2, BCL2L11, BDKRB1, BDKRB2, BDNF, BMP5, BMP7, BST1, C3, C6, C8orf34, C9orf72, CA10, CA12, CACNA1A, CACNA1C, CACNG2, CADM2, CALCA, CALU, CAMK1D, CAPG, CAPN10, CASP7, CAT, CBR3, CCHCR1, CCL11, CCL2, CCND1, CD14, CD33, CD58, CD69, CD84, CDA, CDC5L, CDH2, CDH23, CDK1, CDK4, CDKAL1, CELF4, CELSR2, CEP68, CEP72, CERKL, CERS6, CES1, CETP, CFAP44, CFH, CFTR, CHAT, CHIA, CHRM2, CHRNA3, CHRNA4, CHRNA5, CHRNA7, CHRNB2, CHRNB4, CHST1, CHST3, CLCC1, CLNK, CLOCK, CMPK1, CMTM8, CNPY4, CNR1, COL1A1, COL22A1, COL26A1, COMT, COQ2, CORO7, CPA6, CR1, CREB1, CRH, CRHBP, CRHR1, CRHR2, CRP, CRTC2, CRY1, CRYBG2, CSK, CSMD1, CSNK1E, CSRNP3, CSRP3, CST5, CTH, CTLA4, CTNNA2, CTNNA3, CTNNB1, CXCL10, CXCL12, CXCL5, CXCL8, CXCR4, CXXC4, CYBA, CYP11B2, CYP19A1, CYP1A1, CYP1A2, CYP1B1, CYP24A1, CYP27B1, CYP2A13, CYP2A6, CYP2B6, CYP2C19, CYP2C8, CYP2C9, CYP2D6, CYP2E1, CYP2F1, CYP2J2, CYP2R1, CYP3A4, CYP3A43, CYP3A5, CYP4A11, CYP4B1, CYP4F11, CYP4F2, CYP7A1, DAOA, DAPK1, DBH, DCAF4, DCBLD1, DCK, DCTD, DGKB, DHFR, DHODH, DIAPH3, DLG5, DNMT3A, DOT1L, DPYD, DPYS, DRD1, DRD2, DRD3, DROSHA, DSCAM, DTNBP1, DUSP1, DYNC2H1, E2F7, ECT2L, EDN1, EGF, EGFR, EHMT2, EIF2AK4, EIF3A, ELP5, ENOSF1, EPHA5, EPHX1, EPHX2, EPM2A, ERBB2, ERBB3, ERCC1, ERCC2, ERCC3, ERCC4, ERCC5, ERICH3, ESR1, ESR2, ESYT2, ETFDH, ETS2, EXO1, EYS, F11, F12, F13A1, F5, FAAH, FABP1, FAM177A1, FAM178B, FARP2, FBXL17, FBXL19, FCER1A, FCER1G, FCGR2A, FCGR3A, FCN2, FDPS, FGD4, FGF2, FGFR4, FHIT, FKBP5, FLT3, FLT4, FMO1, FMO3, FMO5, FNTB, FOLH1, FPGS, FSHR, FSIP1, FTO, FUT2, FXR2, GABRA2, GABRA6, GABRG3, GABRP, GAD1, GAL, GALNT14, GALNT17, GALNT18, GALNT2, GALR1, GAPVD1, GATA3, GATA4, GATM, GBP6, GC, GCG, GCKR, GCLC, GDNF, GET1, GGCX, GGH, GIPR, GLCCI1, GLDC, GLP1R, GNMT, GP1BA, GP6, GPR83, GPX5, GRAMD1B, GREM2, GRIA1, GRID2, GRIK1, GRIK3, GRIK4, GRIN1, GRIN2B, GRIN3A, GRK4, GRK5, GRM3, GRM7, GSK3B, GSR, GSTA1, GSTM1, GSTP1, HAS3, HDAC1, HEMK2, HFE, HIF1A, HINT1, HLA-C, HLA-DPA1, HLA-DPB1, HLA-DQA1, HLA-DRB1, HLA-E, HLA-G, HMGCR, HMGCS2, HMMR, HNF4A, HNMT, HOMER1, HRH1, HRH3, HRH4, HSD11B1, HSD3B1, HSP90AB1, HSPA1L, HSPA5, HSPG2, HTR1A, HTR1B, HTR2A, HTR3A, HTR3B, HTR7, HTRA1, HTT, HYKK, IDO1, IFNG, IFNL3, IGF2BP2, IGFBP3, IKBKB, IKBKE, IL10, IL11, IL12A, IL12B, IL13, IL16, IL17A, IL17RA, IL18, IL1A, IL1B, IL1RN, IL2, IL23R, IL3, IL4, IL4R, IL6, IL6R, ILKAP, IMPDH1, IMPDH2, INSIG2, INSR, INVS, IRF6, IRS1, ITGA2, ITGB3, ITIH3, ITPA, KAT2B, KCNE1, KCNH2, KCNIP4, KCNJ1, KCNJ11, KCNJ6, KCNK3, KCNQ1, KCNQ5, KCNT2, KDR, KIF6, KL, KLB, KLRC1, KLRD1, KNG1, LDLR, LEP, LEPR, LGALS3, LGR5, LIG3, LIPC, LPA, LPIN1, LPL, LRMDA, LRP2, LRRC15, LTA4H, LTC4S, LY96, MAD1L1, MAFB, MAFK, MAP2K4, MAP3K1, MAP3K5, MC1R, MC4R, MDGA2, MDM2, MDM4, MEX3C, MGAT4A, MICB, MIEF2, MLLT3, MME, MOB3B, MOBP, MTHFD1, MTHFR, MTR, MTRF1L, MTRR, MTTP, MUC16, MUCL3, MUTYH, MVK, MYD88, MYLIP, MYO1H, MYT1L, NAT2, NBEA, NCAM1, NCF4, NCOA1, NEDD4, NEDD4L, NELFCD, NEUROD1, NFATC2, NFIB, NFKBIA, NGF, NOS1AP, NOS2, NOS3, NOTCH4, NPC1L1, NPHS1, NPPA, NQO1, NQO2, NR1H2, NR1H3, NR1I2, NR1I3, NR3C2, NRAS, NRG1, NRG3, NRP1, NRP2, NRXN1, NT5C2, NT5C3A, NTRK2, NUBPL, NUCB2, NUDT15, NUMA1, OASL, OCRL, OPCML, OPRD1, OPRK1, OPRM1, OR52E2, ORM2, OTOS, P2RX7, P2RY1, P2RY12, PACSIN2, PAPLN, PARD3B, PARP11, PAX4, PDE3A, PDE4B, PDE4D, PDIA2, PDYN, PEAR1, PEBP4, PERP, PGLYRP4, PGM1, PICK1, PIGM, PIK3CA, PIK3R1, PIK3R2, PIN1, PIP5K1C, PKD2, PLA2G4A, PLCB1, PLCD3, PLCE1, PLCG1, PLEKHH2, PLIN1, PMCH, PNPLA3, POLR2A, POLR3G, POM121L2, PON1, PON2, POR, POU5F1, PPARA, PPARD, PPARG, PPCDC, PPP2R5D, PRCP, PRKAG2, PRKCA, PRKCB, PRKCE, PROC, PRORP, PROX1, PRPF31, PRRC2A, PSMA4, PSORS1C1, PTEN, PTGER2, PTGER3, PTGER4, PTGES, PTGFR, PTGIR, PTGS1, PTGS2, PTPRC, PTPRD, PURA, RABEP1, RABGAP1L, RAC2, RAD52, RAF1, RAPGEF5, RARG, RARS1, RASSF1, RBFOX1, RBMS3, REEP5, RELA, REN, REV1, REV3L, RFK, RFPL4B, RGS17, RGS2, RGS4, RGS5, RHBDF2, RHOA, RIPOR2, RNF8, RORA, RPTOR, RRAS2, RRM1, RRM2, RRM2B, RRP1B, RRP7A, RXRA, RYR2, SACM1L, SCAP, SCARB1, SCN10A, SCN1A, SCN2A, SCNN1B, SELE, SEMA3C, SENP3, SERPINA3, SERPINA5, SERPINC1, SERPINE1, SFRP5, SH2B1, SH2B3, SH2D5, SHMT1, SKIC3, SLC10A2, SLC12A3, SLC12A8, SLC14A2, SLC15A2, SLC16A5, SLC16A7, SLC18A2, SLC19A1, SLC1A1, SLC22A1, SLC22A11, SLC22A12, SLC22A16, SLC22A2, SLC22A3, SLC22A4, SLC22A5, SLC22A7, SLC22A8, SLC26A9, SLC28A1, SLC28A2, SLC28A3, SLC29A1, SLC29A3, SLC2A2, SLC30A8, SLC30A9, SLC31A1, SLC39A14, SLC47A1, SLC47A2, SLC4A1, SLC4A8, SLC6A12, SLC6A2, SLC6A3, SLC6A4, SLC6A5, SLC7A5, SLCO1A2, SLCO1B1, SLCO1B3, SLCO1C1, SLCO2A1, SLCO2B1, SLIT1, SOD2, SORCS2, SOX10, SPG7, SPSB2, SREBF1, SRP19, SRPRB, ST13, STAT3, STAT4, STK39, STN1, STX1B, STX4, SUGCT, SULT1A1, SULT1C3, SULT1C4, SULT2B1, SUMO4, SV2C, SYT1, TAAR6, TAB2, TANC1, TANC2, TAOK3, TAPBP, TBC1D1, TBC1D32, TBX2, TBX21, TBXA2R, TBXAS1, TBXT, TCF19, TCF7L2, TENT4A, TET2, TEX10, TF, TGFB1, TGFBR2, TGFBR3, TH, THBD, THRA, THSD7B, TIRAP, TJP1, TLR2, TLR3, TLR4, TLR5, TLR9, TNF, TNFAIP3, TNFRSF10A, TNFRSF11A, TNFRSF11B, TNFRSF1A, TNFRSF1B, TNFSF11, TNRC6A, TOLLIP, TOP1, TP53, TPH2, TPMT, TRAF1, TRAF3IP2, TREML4, TRIB2, TRIB3, TRPV1, TSC1, TSPAN5, TUBB1, TXNDC11, TYMP, TYMS, UBE2I, UGGT2, UGT1A1, UGT1A3, UGT1A4, UGT1A6, UGT1A7, UGT1A8, UGT1A9, UGT2A1, UGT2B10, UGT2B15, UGT2B7, ULK3, UMPS, UST, VAC14, VASP, VDR, VEGFA, VKORC1, VKORC1L1, WIF1, WNT5B, XBP1, XDH, XIRP2, XPA, XPC, XPO1, XRCC1, XRCC4, XRCC5, XYLT2, YEATS4, ZBTB22, ZDHHC7, ZMAT4, ZNF134, ZNF165, ZNF211, ZNF385D, ZNF423, ZNF565, ZNF568, ZNF697, ZNF804A, ZNF816

Column: Table4.xlsx-Level_1A-1B-GENE
Caption: Click here for additional data file
Genes (13): CFTR, CYP2B6, CYP2C19, CYP2C9, CYP2D6, CYP3A5, CYP4F2, IFNL3, NUDT15, SLCO1B1, UGT1A1, VKORC1, XPC

Column: Table3.xlsx-40-deleterious-variants-GENE
Caption: Click here for additional data file
Genes (32): ABCB5, ABCC11, ABCC4, ALDH1B1, APOB, BDNF, BST1, CACNA1S, COL2A1, CYP1A1, CYP2A6, CYP4B1, CYP4F2, DGKH, EPHX1, FGF2, HLA-B, HLA-DQB1, HLA-DRB1, HLA-DRB5, LPA, LRP2, MTHFR, MTRR, OPRL1, SH2B3, SLC22A1, SLC28A1, SLC2A9, SLC7A8, SLCO1B1, SULT1A2

Column: Table2.xlsx-5723_deleterious_variants-GENE
Caption: Click here for additional data file
Genes (1310): A2M, ABAT, ABCA1, ABCA12, ABCA3, ABCA8, ABCB1, ABCB11, ABCB4, ABCB5, ABCB6, ABCB9, ABCC1, ABCC10, ABCC11, ABCC2, ABCC3, ABCC4, ABCC5, ABCC6, ABCC8, ABCC9, ABCD1, ABCD2, ABCG1, ABCG2, ABCG8, ABL1, ACBD4, ACE, ACE2, ACP5, ACSS2, ACTG1, ACY3, ACYP2, ADA, ADAM12, ADAM33, ADAMTS1, ADAMTS14, ADCK1, ADCY1, ADCY9, ADCYAP1, ADD1, ADGRG7, ADGRL3, ADGRV1, ADH1A, ADH1B, ADH7, ADM, ADORA1, ADORA3, ADRA1A, ADRA2A, ADRA2B, ADRA2C, ADRB1, ADRB3, AFAP1L1, AGAP1, AGBL4, AGO1, AGT, AGTR1, AGXT, AHR, AK4, AKR1C3, AKR1C4, AKR7A2, AKR7A3, ALDH1A1, ALDH1A2, ALDH1B1, ALDH1L1, ALDH2, ALDH3A1, ALDH5A1, ALG10, ALK, ALOX12, ALOX15, ALOX5, ALOX5AP, AMHR2, AMPD1, AMPH, ANGPT1, ANGPT2, ANGPTL4, ANK3, ANKFN1, ANKK1, ANKRD30B, ANKRD55, ANKS1B, ANO2, ANO3, ANXA11, AOC1, AOX1, APLF, APOA1, APOA4, APOA5, APOB, APOBEC2, APOBEC3B, APOE, APOH, AQP1, AQP2, AQP9, ARAP1, ARAP2, AREG, ARFGEF3, ARHGAP12, ARHGAP26, ARHGEF10, ARHGEF28, ARHGEF4, ARID4A, ARID5B, ARMS2, ARNT, ARRB2, ARSA, ARVCF, AS3MT, ASIC2, ASPH, ASS1, ATAT1, ATF2, ATF5, ATIC, ATM, ATP10A, ATP1A2, ATP2B1, ATP5F1E, ATP7A, ATP7B, AXIN2, B4GALT2, BACH1, BAD, BAG6, BAHD1, BARD1, BAZ2B, BCHE, BCL11A, BCL2L11, BCR, BDKRB1, BDKRB2, BDNF, BEST3, BIRC5, BLK, BMAL1, BMP7, BPHL, BRAF, BRCA1, BRD10, BRD2, BRINP3, BRIP1, BST1, BTRC, C11orf65, C1orf167, C2, C3, C5, C5orf22, C6, C8orf34, C9orf72, CA10, CA12, CACNA1A, CACNA1B, CACNA1C, CACNA1E, CACNA1H, CACNA1I, CACNA1S, CACNA2D3, CACNB2, CACNB4, CADM2, CAP2, CAPG, CAPN10, CASP5, CASP9, CASR, CAT, CBR1, CBR3, CBS, CCDC22, CCDC77, CCHCR1, CCKBR, CCL21, CCND1, CCNH, CCNK, CCNY, CCR5, CCT3, CD14, CD28, CD33, CD44, CD74, CD96, CDA, CDC5L, CDH15, CDH2, CDH23, CDH4, CDK9, CDKAL1, CDSN, CELF4, CELSR2, CEP68, CEP72, CERKL, CES1, CES2, CETP, CFAP44, CFB, CFH, CFHR4, CFI, CFLAR, CFTR, CHAT, CHIA, CHIC2, CHL1, CHRM3, CHRM4, CHRNA1, CHRNA10, CHRNA2, CHRNA3, CHRNA5, CHRNA6, CHRNA7, CHRNB1, CHRNB2, CHRNB3, CHRNB4, CHST13, CHST3, CHUK, CHURC1, CLASP1, CLCC1, CLCN6, CLEC16A, CLMN, CLNK, CLOCK, CMKLR2, CMPK1, CNKSR3, CNOT1, CNR1, CNTN4, CNTN5, CNTNAP2, COL18A1, COL1A2, COL22A1, COL26A1, COL2A1, COLEC10, COMT, COQ2, COQ8B, CORO7, CPA2, CPA6, CPS1, CR1, CR1L, CREB1, CRHR1, CRHR2, CRP, CRTC2, CRY1, CRYBG2, CSMD1, CSMD2, CSMD3, CSPG4, CSRNP3, CSRP3, CTDP1, CTNNA2, CTNNA3, CTNNB1, CUX1, CUX2, CXCR2, CXCR4, CYB5A, CYB5R3, CYBA, CYP19A1, CYP1A1, CYP1A2, CYP1B1, CYP24A1, CYP27B1, CYP2A6, CYP2A7, CYP2B6, CYP2C18, CYP2C19, CYP2C8, CYP2C9, CYP2D6, CYP2D7, CYP2F1, CYP2J2, CYP2R1, CYP39A1, CYP3A4, CYP3A43, CYP3A5, CYP3A7, CYP4A11, CYP4B1, CYP4F11, CYP4F2, CYP7A1, DAPK1, DBH, DCAF4, DCBLD1, DCP1B, DCTD, DDHD1, DDRGK1, DDX20, DDX53, DEAF1, DEPTOR, DGKB, DGKH, DGKI, DHODH, DIAPH3, DIO1, DIO2, DISP1, DKK1, DLG5, DLGAP1, DMPK, DNAAF9, DNAH12, DNAJB13, DNMT3A, DOCK4, DOCK8, DOK5, DOP1B, DOT1L, DPP4, DPT, DPYD, DRD2, DRD4, DROSHA, DSCAM, DTNBP1, DUSP1, DYNC2H1, E2F7, EBF1, ECHDC1, ECT2L, EGF, EGFR, EHF, EHMT2, EIF2AK4, EIF3A, ELP5, EMSY, ENG, ENOSF1, EOMES, EPB41, EPHA5, EPHA6, EPHA8, EPHX1, EPHX2, EPM2AIP1, ERAP1, ERBB2, ERBB3, ERCC1, ERCC2, ERCC3, ERCC4, ERCC5, ERCC6L2, EREG, ERICH3, ESR1, ESR2, ESYT2, ETFDH, ETFRF1, EXO1, EYS, F11, F12, F13A1, F2, F3, F5, F7, FAAH, FABP2, FAM177A1, FAM178B, FANCC, FANCF, FARP2, FARS2, FASLG, FASTKD3, FAT1, FBXL17, FBXL19, FBXO21, FCAR, FCER1A, FCER2, FCN2, FDPS, FGD4, FGF2, FGFBP1, FGFBP2, FGFR2, FGFR4, FHIT, FKBP5, FLOT1, FLT1, FLT3, FLT4, FMO1, FMO2, FMO3, FMO5, FOXA3, FOXC1, FOXF2, FOXO1, FOXP3, FSHR, FSIP1, FSTL5, FUT2, FXR2, FZD3, FZD4, GABBR2, GABRA6, GABRB2, GABRE, GABRG3, GABRP, GAD1, GAD2, GADL1, GALNT14, GALNT17, GALNT18, GALR1, GAPVD1, GATA3, GATA4, GBP6, GC, GCKR, GDNF, GEMIN4, GFRA2, GGCX, GGH, GHSR, GIPR, GLCCI1, GLDC, GLI1, GLP1R, GLRB, GNAS, GNB3, GNL3, GNMT, GP1BA, GP6, GPR35, GPR83, GPX1, GPX5, GRAMD1B, GRIA1, GRIA3, GRID2, GRIK1, GRIK2, GRIK3, GRIK4, GRIN1, GRIN2A, GRIN3A, GRK3, GRK4, GRK5, GRM3, GSK3B, GSR, GSTA1, GSTA2, GSTM3, GSTM4, GSTZ1, HAS3, HCN1, HDC, HEATR4, HELB, HEMK2, HFE, HIF1A, HLA-A, HLA-B, HLA-C, HLA-DOB, HLA-DPA1, HLA-DPB1, HLA-DQA1, HLA-DQB1, HLA-DRB1, HLA-DRB5, HLA-E, HLA-G, HMGB1, HMGCS2, HMMR, HNF1A, HNF4A, HNMT, HPGD, HRH1, HRH2, HRH3, HRH4, HSD3B1, HSP90AB1, HSPA1A, HSPA1L, HSPA5, HSPG2, HTR1A, HTR1B, HTR1D, HTR3A, HTR3B, HTR3C, HTR3D, HTR3E, HTR4, HTR5A, HTT, HUS1, HYKK, ICA1, IDO1, IFIT1, IFNGR1, IFNL3, IGF1R, IGF2, IGF2R, IGFBP3, IGFBP7, IKBKB, IKBKE, IKZF3, IL10, IL11, IL12B, IL13, IL16, IL17A, IL17F, IL17RA, IL23R, IL27, IL2RA, IL2RB, IL4R, IL6, IL6R, IL6ST, IL7R, ILKAP, IMPA2, IMPDH1, IMPDH2, INHBA, INS-IGF2, INSR, INVS, IP6K2, IRS1, ITGA1, ITGA2, ITGA9, ITGB1, ITGB3, ITGBL1, ITIH3, ITPA, ITPKC, JAK2, KANSL1, KAT2B, KCNE2, KCNH2, KCNIP1, KCNIP4, KCNJ1, KCNK3, KCNMA1, KCNMB1, KCNQ1, KCNQ3, KCNQ5, KCNS1, KCNT1, KCNT2, KDM4A, KDR, KIF6, KIRREL2, KIT, KL, KLB, KLC1, KLC3, KMT2E, KNG1, KYNU, LAMB3, LARP1B, LATS2, LDLR, LECT2, LEPR, LEPROT, LGR5, LHFPL3, LIG3, LILRB5, LIPC, LMNTD1, LPA, LPIN1, LPL, LRP1, LRP1B, LRP2, LRP5, LRRC15, LTA4H, LTC4S, LYN, MACO1, MAD1L1, MAFB, MAML3, MAN1B1, MAP2K4, MAP3K1, MAP3K5, MAP4K4, MAPT, MBOAT7, MC1R, MC4R, MCOLN1, MCPH1, MDGA2, MDM2, MDM4, ME3, MECP2, MED12L, MED19, MEF2D, MET, MEX3C, MGAT4A, MGMT, MIA3, MICA, MIEF2, MISP, MLH1, MLLT3, MME, MMP3, MMP9, MOBP, MOCOS, MOV10, MPO, MPZ, MROH2A, MS4A2, MSH2, MSH3, MSH5, MSH6, MTCL1, MTHFD1, MTHFR, MTMR12, MTOR, MTR, MTRF1L, MTRR, MTTP, MUC16, MUC5B, MUTYH, MYD88, MYLIP, MYO1H, MYOCD, MYT1L, NAF1, NALCN, NAT1, NAT2, NAV2, NBAS, NBEA, NCAM1, NCF4, NCOA1, NCOA3, NCOA7, NEDD4, NEDD4L, NEFM, NEIL1, NELFCD, NELL1, NEU3, NEUROD1, NFATC1, NFATC2, NFE2L2, NFKB1, NFKB2, NFKBIA, NFKBIB, NGFR, NLGN1, NLRP3, NLRP8, NOD2, NOS1, NOS1AP, NOS3, NOTCH4, NOX3, NPAS3, NPC1L1, NPHS1, NQO1, NQO2, NR1D1, NR1H2, NR1I3, NR3C1, NR3C2, NRAS, NRG1, NRP1, NRP2, NRXN1, NSUN3, NT5C1A, NT5C3A, NT5E, NTNG1, NTRK1, NUBPL, NUCB2, NUDT15, NUMA1, NUP107, OAS1, OASL, OGG1, OPN1SW, OPRD1, OPRK1, OPRL1, OPRM1, OR10P1, OR4D6, OR52E2, OR52J3, ORAI1, ORM2, ORMDL1, OSMR, OTOS, P2RX7, P2RY1, P2RY12, PACSIN2, PADI4, PAFAH1B2, PAH, PAPLN, PAPPA2, PARD3B, PARP11, PAX4, PCK1, PCSK9, PDE3A, PDE4C, PDE4D, PDGFRA, PDGFRB, PDIA2, PDLIM5, PDYN, PDZRN3, PEAR1, PEMT, PER2, PER3, PERP, PGAP6, PGM1, PGR, PHACTR1, PHC1, PHTF1, PI4KA, PICALM, PICK1, PIGB, PIGM, PIK3CA, PIK3R2, PIP5K1C, PITPNM2, PKD2, PKLR, PLA2G4A, PLCB1, PLCD3, PLCE1, PLCG1, PLEKHH2, PLEKHJ1, PLEKHN1, PLG, PLIN1, PLXNB3, PMS2, PNPLA3, PNPT1, POLA2, POLG, POLR1G, POM121L2, POMT2, PON1, POR, POU5F1, PPA2, PPARG, PPARGC1A, PPFIA1, PPP1R13L, PPP1R18, PRB2, PRCP, PRDM1, PRDM16, PRDX4, PRIMPOL, PRKAA2, PRKAG2, PRKG1, PROC, PROCR, PROM1, PRORP, PROS1, PROX1, PRPF31, PRRC2A, PRSS53, PSMB4, PSMB8, PSORS1C1, PSRC1, PTCHD1, PTGER3, PTGER4, PTGFR, PTGIR, PTGS1, PTGS2, PTH1R, PTPN2, PTPN22, PTPRC, PTPRD, PTPRM, PTPRN2, PYGL, PYROXD2, RAB27A, RABEP1, RABEPK, RABGAP1L, RAD18, RAD51, RAD52, RALBP1, RALGAPA2, RAPGEF5, RARS1, RASSF1, RBFOX1, RBMS3, REDIC1, REEP5, RELA, REPS1, RET, REV1, REV3L, RGL4, RGMA, RGS17, RGS2, RGS4, RGS5, RHBDF2, RICTOR, RIGI, RIMS1, RIPOR2, RND1, RNFT2, RORA, RPL13, RPTOR, RRAS2, RRM2, RRP1B, RRP7A, RSBN1, RSPH14, RSRP1, RUNX1, RXRA, RXRG, RYR1, RYR2, RYR3, SACM1L, SCAP, SCARB1, SCN10A, SCN1A, SCN2A, SCN4A, SCN5A, SCN8A, SCN9A, SCNN1B, SCNN1G, SELE, SELP, SEMA3C, SENP3, SERPINA3, SERPINA5, SERPINA6, SERPINC1, SERPINE1, SERPINF1, SERPING1, SETD4, SH2B1, SH2B3, SH2D5, SH3BP2, SIK3, SIRPA, SKIC2, SKIC3, SKOR2, SLC10A1, SLC10A2, SLC12A3, SLC12A8, SLC14A2, SLC15A1, SLC15A2, SLC16A5, SLC16A7, SLC17A1, SLC17A3, SLC18A2, SLC19A1, SLC1A1, SLC1A2, SLC1A3, SLC1A4, SLC22A1, SLC22A11, SLC22A12, SLC22A16, SLC22A17, SLC22A2, SLC22A3, SLC22A4, SLC22A5, SLC22A6, SLC22A7, SLC22A8, SLC24A4, SLC25A13, SLC25A31, SLC26A9, SLC28A1, SLC28A2, SLC28A3, SLC29A1, SLC29A3, SLC2A1, SLC2A2, SLC2A9, SLC30A8, SLC30A9, SLC37A1, SLC39A14, SLC39A8, SLC44A3, SLC47A1, SLC47A2, SLC4A1, SLC4A8, SLC5A2, SLC6A12, SLC6A3, SLC6A4, SLC6A5, SLC6A9, SLC7A5, SLC7A8, SLC9A8, SLC9A9, SLCO1A2, SLCO1B1, SLCO1B3, SLCO1C1, SLCO2A1, SLCO2B1, SLCO3A1, SLCO4C1, SLCO6A1, SLIT1, SMAD7, SMARCAD1, SMYD3, SNX9, SOD2, SOD3, SORCS2, SORT1, SP1, SPAG16, SPARC, SPECC1L, SPG7, SPIDR, SPINK5, SPOPL, SPP1, SPRY2, SPSB2, SPTA1, SQSTM1, SREBF1, SREBF2, SRP19, SRPRB, SRR, STAT4, STAT6, STIM1, STIP1, STN1, STRBP, STX1B, STXBP4, SUGCT, SUGP1, SULT1A1, SULT1A2, SULT1E1, SV2C, SYNE2, SYNE3, SYT1, TAB2, TACR1, TAFA5, TANC1, TANC2, TANK, TAP1, TAP2, TAPBP, TAS2R16, TBC1D1, TBC1D32, TBX2, TBXA2R, TBXAS1, TBXT, TCF19, TCF7L2, TCL1A, TDP1, TDRD6, TENM4, TENT4A, TET2, TEX10, TF, TFAP2B, TGFB1, TGFB2, TGFBR2, TGFBR3, TH, THRA, THRB, THSD7B, TIGD1, TIRAP, TJP1, TK1, TLR2, TLR3, TLR4, TLR5, TM6SF2, TMCC1, TMCO6, TMEM131L, TMEM258, TMPRSS11E, TMX2, TNF, TNFAIP3, TNFRSF11A, TNFRSF11B, TNFRSF1B, TNFSF11, TNRC6A, TNRC6B, TOLLIP, TOMM40, TOP2A, TOP2B, TP53, TPH2, TPMT, TRAF1, TRAF3IP2, TRIB3, TRIM5, TRPA1, TRPM6, TRPM8, TRPV1, TRPV3, TSC1, TSHZ2, TSPYL1, TUBB1, TUBB3, TUT7, TXLNB, TXNDC11, TXNRD2, TYMP, UBASH3B, UCP2, UCP3, UGGT2, UGT1A1, UGT1A10, UGT1A3, UGT1A4, UGT1A5, UGT1A6, UGT1A7, UGT1A8, UGT1A9, UGT2A1, UGT2B10, UGT2B15, UGT2B4, UGT2B7, ULK3, UMOD, UMPS, UNC13A, UPB1, USH2A, USP24, USP5, UST, VAC14, VASP, VDR, VEGFA, VEGFC, VKORC1, VPS13D, WBP2NL, WDR7, WFS1, WIF1, WNK1, WNT5B, WRN, WWOX, XBP1, XDH, XIRP2, XPA, XPC, XPO1, XPO5, XRCC1, XRCC3, XYLT2, YAP1, YBX1, YEATS4, ZBTB22, ZBTB4, ZDHHC7, ZMIZ1, ZNF100, ZNF165, ZNF423, ZNF432, ZNF536, ZNF568, ZNF652, ZNF697, ZNF804A, ZNF816, ZSCAN25

Column: Table2.xlsx-85_variants_VAF_10-GENE
Caption: Click here for additional data file
Genes (66): ABCB5, ABCC11, ABCC4, ABCD1, ADD1, ADGRV1, ALDH1B1, ANXA11, APOB, ARMS2, ATP10A, BAZ2B, BDNF, BST1, CACNA1S, CCHCR1, CDH23, CDKAL1, CFAP44, CHIA, COL18A1, COL2A1, CRYBG2, CTNNA3, CYP1A1, CYP2A6, CYP2A7, CYP4B1, CYP4F2, DCAF4, DDHD1, DGKH, EPHX1, FGF2, FSIP1, GALR1, GEMIN4, HLA-B, HLA-DQB1, HLA-DRB1, HLA-DRB5, LAMB3, LARP1B, LPA, LRP2, MICA, MTHFR, MTRR, MUC16, NAV2, OPRL1, OR52J3, PAPLN, PLCE1, SH2B3, SLC22A1, SLC28A1, SLC2A9, SLC7A8, SLCO1B1, SULT1A2, TBC1D32, TXNRD2, WFS1, XIRP2, ZNF568

Column: Table2.xlsx-PharmGKB-clinical-annotations-gene
Caption: Click here for additional data file
Genes (14): ABCC4, ADD1, APOB, ARMS2, BDNF, CHIA, CYP2A6, CYP4F2, EPHX1, MTHFR, MTRR, SLC22A1, SLCO1B1, ZNF568
